Source: Rummagene, which extracts columns of genes from supplementary tables. Genes are given as human symbols even where the study used another organism, and not in the table's order.

Genes (11): PARP11, PARP16, PARP6, ZC3HAV1, PARP8, PARP12, PARP10, PARP2, PARP15, PARP3, PARP14
Column: 13046_2021_Article_2005.nxml--Subfamily
Caption: The PARP protein family consists of **1**  Members of the PARP familyPARP1ARTD2ARTD3PARP5aARTD6/tankyrase1PARP7ARTD12/ZC3HDC1ARTD13/ZAPPARP9ARTD8/BAL2ARTD7/BAL3PARP4ARTD17ARTD16ARTD10ARTD11ARTD15

Genes (11): PARP6, PARP3, PARP4, TIPARP, PARP2, PARP8, PARP9, PARP1, PARP10, PARP16, PARP11
Column: 13046_2021_Article_2005.nxml--Family_members
Caption: The PARP protein family consists of **1**  Members of the PARP familyPARP1ARTD2ARTD3PARP5aARTD6/tankyrase1PARP7ARTD12/ZC3HDC1ARTD13/ZAPPARP9ARTD8/BAL2ARTD7/BAL3PARP4ARTD17ARTD16ARTD10ARTD11ARTD15

Paper: PMC8228511
